Gene lists read by software from the paper's tables and supplementary files (Rummagene). Names were converted to human gene symbols, whatever the organism studied; row order is not kept.

Genes (6): GAPDH, NEDD4L, TPST2, PRDX5, PFKP, ENO1
Column: jgo-14-03-1504.pdf-4-Type

Paper: PMC10331741
